Paper: PMC12618936
Source: Rummagene, which extracts columns of genes from supplementary tables. Genes are given as human symbols even where the study used another organism, and not in the table's order.

Column: 41598_2025_Article_23758.nxml-Table_2-Unnamed_0
Genes (22): IGF2 ACTN2 MYOM2 CA3 TNNI2 ADAM12 IGF1 THBS4 COL6A3 IL1RN IGFBP3 ANXA1 CCDC80 TNNT2 SERPINB1 VEGFD NNMT CXCL11 PENK MYL3 GSN C3

Column: 41598_2025_23758_MOESM1_ESM.xlsx-Skeletal_muscle-EntrezGeneSymbol
Genes (685): PRDX3 TENM2 ADAMTSL1 MYOM3 KMT2C VTA1 IL18RAP GABARAPL1 PIN1 RGS10 PALMD CLIC5 UBE3A COASY DLD PDE9A USP15 TEAD4 FLII RBFOX2 SMC3 CSNK1G1 PDE2A UBE2S CAMK2D CHP1 ECHDC1 TXNL4B PID1 SMNDC1 UNG PFDN5 CPT1B DTYMK PSMB2 SLC26A7 TIRAP NOMO2 APPL1 ELL AKR7A2 TOR1AIP1 ADSL PUF60 HOMER1 CDCP1 ATP5IF1 MYBPH BPNT1 HSPA1L TRIP10 ARHGAP6 PGD CSRP2 CASP5 STUB1 PDK2 MAX HMGCS1 COPB2 PEBP1 ARRB1 LANCL1 PEX14 SLC16A3 CCL15 KPNA6 YBX2 RHOD ANTXR2 CMC4 GOT2 MAPK8 ABI3 FABP3 PCBP1 ENSA TRIO NDUFAF2 MUL1 CHRDL2 PPP2R5A CACNB4 GMPS TNFSF15 SYAP1 PSMA3 RCAN2 RPS6KA3 PSMD4 MYOM2 HSPB6 LACTB2 DNASE1L2 RELT INPP5A MEF2C VASN DES CAPNS1 RORC MB RETREG1 SYNCRIP HNRNPDL ALDH5A1 MAP2K5 ADGRE2 TIPRL PPM1B PNPLA2 CAMK2B RCAN1 ITSN1 RAB11B PIK3CG MUSTN1 PPIC TNNI2 HMGCL CTSF RRM1 DECR1 AAMDC COX19 SELENOW DCUN1D1 METAP2 CHMP3 CHMP1B G3BP2 PTRHD1 LZTFL1 SMOC2 NPLOC4 PRKAR1B CD300LF PUS1 TOLLIP RAB4B DUSP29 RBM4 THAP4 SH3BP2 FBLIM1 MAP4K5 USP25 DAPP1 CAMK2A APOBEC2 PABPC4 RAB31 C11orf68 ATP5PF PIN4 PDCD6IP MSTN SEMA6C CARHSP1 SPAST TNFRSF21 AMPH MAP2K6 RPIA KPNB1 HADH SAR1A CRIM1 TTC1 ASPSCR1 PLCB1 ALDOA SYF2 MLYCD MDH2 GHR CRADD YBX1 ART3 MBNL1 PROM1 LGALS1 ARL5B ESS2 ELMO2 POLR2M MLF1 PMF1 CDKN2C EIF2S1 RAD23B SCT NADK LMOD1 PSMA7 TRIM72 SGK1 S100A14 SNAP29 ACADM NUB1 NONO XG PSMD11 AIP NDUFV2 WNK1 DUS2 UBE2E3 SRPK1 RDX PCBD1 VPS25 PIP4K2B GSN HABP4 FOXO1 VPS4A LGR5 MBNL2 RAB11A RRAD DYTN USP22 PAFAH1B3 PKLR GPX1 NARF TRUB1 SPHK1 PPME1 CXCL14 EOLA1 SKIL IDI1 MAPK3 VEGFD GCLM CEACAM19 YWHAG GLRX2 WWP1 INPP4B SCN4B UBE2I PTGES2 MAP2K1 UBE2E1 APTX FIS1 GLRX BST2 METRNL FAM3A DDAH1 PACSIN3 STAT1 TNNT3 TREX2 ACOT13 PHYH EIF1B FH MAPK9 PPP1R1A POLR2J TTL RHOT1 AGO3 GABARAPL2 TSTD1 PENK EIF4G2 CTDSP1 MAP2K3 HK2 YWHAB UBL7 MAP1LC3B DNAJB4 IDH1 UFD1 STX1A BMPR1A ZFAND5 CHMP2A ME2 EIF3J RRM2B NRDC NIT2 PDAP1 TPD52L2 NSFL1C GAA CNTFR KCNE5 MAP3K10 FBP2 TMEM38B TIMELESS TCAP AK1 HDHD2 COQ9 CNOT1 SIRT2 RWDD4 POGLUT1 FKBP3 HSPE1 PA2G4 NDUFA2 HSPD1 MTPAP TMEFF1 HSPB1 MAP4K1 CASP3 PLA2G2A KDSR NUBP2 MAPKAPK2 EPS15L1 ITGB1 CAB39 ASPA ARRDC3 HYAL4 TMEM52 NNMT OXSM PSPC1 MDP1 TARS1 MYCBP NARS1 MAP1LC3A BZW2 SHARPIN CNTN4 MYBPC1 PDHX PGM1 KAT5 PRTFDC1 DIAPH1 ACYP2 GDF10 MYL5 DARS2 AIDA P4HA1 GRB10 SDF2L1 RELL2 HSPA12A CRAT HIF1AN PSMB5 SUGT1 TPST1 CKMT2 DNM2 SUMF2 DYNLRB1 JPH1 HIPK3 QSOX1 QDPR HSP90AB1 KARS1 GATM SDCBP2 VCP TIMM10B PYGB CAT G0S2 DUSP3 DENR NT5C SLC26A11 PRDX6 BPHL PEAR1 IL33R EMC4 ATIC STARD10 YARS1 TP53I3 CNRIP1 ANP32A NUDC PSMA2 SCG3 CS NAA50 CDK5RAP3 DDR2 RECQL CHMP2B MADCAM1 AGO2 MAPKAPK3 KCNF1 LRRFIP2 CYLD HSPA2 PHPT1 HSP90AA1 GALNT14 CPTP TRAPPC2 APRT LEP CLIC4 GAPDH FUBP1 NAA80 ARG2 TMOD1 BICD1 HSF1 CUTC NUDT16L1 POFUT1 CLSTN3 AP1G2 PFKM NCKIPSD PSIP1 GALNT9 LRRC20 GABARAP GRB2 PDLIM3 PRKCB USP14 SIRPA TPI1 TTN EEF1A1 CLMP DNAJA4 SEMA4D H1-2 SORCS2 NEDD8 SDHAF2 TPM3 CACNB3 EIF4B ZNF263 GPD1 TPM2 DDI2 JAG2 CACYBP NT5M CDC42 TNIP1 PREP STX8 PARK7 UBE2B GIPC1 TTC9 IGFBP1 UBASH3B GRPEL1 ACTN2 PQBP1 ENO3 DPCD NGRN GSR ACAT2 CALCOCO2 SH3BGRL3 FAM50A NUDT21 PLXND1 IDI2 GPI RCSD1 COQ7 MAPK14 EGFLAM KLRF1 ABHD14A UBL5 CFL2 PSMD6 BIN1 COX7A1 IL15 MAPK12 UBE2D4 MRPL12 TIMM10 ST3GAL5 DYRK1A COMMD6 MRPL14 MYORG LIMK1 RMDN3 PIH1D1 CDK2 KCNIP1 RWDD1 DDX19A NAPA DNAJB2 PPA2 PGM5 PTP4A2 MLIP RMDN1 BIRC2 EPB41L1 OGFR CAMK2N2 RAB5B TPM1 SRA1 IGBP1 TNNI3 MAFG DHRS11 PRDX1 CAPN2 TIA1 UBQLN4 LTB4R KLHL41 NMRK2 NDEL1 MOB1B KIRREL3 MYOC GMPR2 RFX5 BCAT2 MPI YWHAZ CLIC2 HSPA8 TINAGL1 LGALSL HNRNPA0 BOC ANKRD2 EIF4A2 BACC1 NUDT2 STX7 MAPK10 TRA2B SH3GLB2 MDH1 RAB24 ADSS1 ANXA7 ZFAND1 CREB3L2 UBL4A DDX39B PMM2 SYTL4 FLI1 TTPAL BAG3 ACAT1 COA4 CXorf38 ARFGAP2 CKM CHMP4A DNAJB6 EIF4G1 HSPA1A ACADVL NAA10 PIP4K2A UBE2N RELL1 PPP1R10 S100A6 IL31 RAB7A DRG1 DUSP28 EIF3G FGR KYNU S100A16 PDE5A MAP3K11 PRKCQ AOC3 FGF1 ASAH2 KPNA1 CA3 AK2 DHRS9 DYNLL2 CD300LG RAD23A COLEC12 MYL6B HSPA6 USO1 UBXN4 NOTCH2 AHSA1 HJV DCTPP1 UBE2G1 TOM1L2 NHLRC3 MYBPC2 SOD2 HNRNPA1 ADH1C RBM39 SHD MCL1 LDHA RARRES2 AASDHPPT MAPK1 SMAD2 TKT PPIL1 RAB8B UGP2 CSRP3 MIEF1 STAT3 PPIE IGFBP2 PCBD2 TIMM8A SNCG GPT PPID CA1 CCT5 HSPA1B STAU1 EIF4H SCGB1D2 PPIF PRKACA PTPN11 ECI1 CASQ1 TBCE PKM PEX5 NEU1 ERBB4 ECH1 MYL3 EGLN1 TATDN1 TRIAP1 UPRT MTHFS EIF4E MYL11 GET3 NEIL2 ARFIP1 CAPN3 PDE4A SNTA1 TPT1 APOL2 ADAMTS4 IL12RB2

Column: 41598_2025_23758_MOESM1_ESM.xlsx-Skeletal_muscle-Gene_Names_primary
Genes (686): ART3 EIF1B UBE2D4 HNRNPA0 DUS2 HIF1AN DDX39B CKM DECR1 APOBEC2 IL18RAP ACAT1 ASPSCR1 KARS1 ELL KCNIP1 DAPP1 SDHAF2 CHMP4A MYL5 MAPKAPK2 TRIP10 CA3 TMEM38B HSPD1 CDK2 ARFGAP2 CNTFR PKM GAA MAPK14 XG FIS1 EIF3G PRKCQ ACADM TRIM72 RPS6KA3 GSN EMC4 TINAGL1 CLMP ARFIP1 JAG2 PPME1 CD300LG CDCP1 TPM2 MLF1 GALNT9 SIRPA GAPDH DIAPH1 ADH1C MAPK10 CDK5RAP3 TREX2 AKR7A2 EIF4E UBE2G1 MAPK12 MTHFS PDLIM3 NEU1 SEMA4D RAB5B HSP90AA1 SCG3 EIF2S1 CEACAM19 RAB24 TNIP1 INPP4B EGFLAM PDE2A EEF1A1 BICD1 MCL1 IL31 ECH1 GABARAPL1 NOTCH2 KPNB1 LACTB2 MAP1LC3A HSPB1 CSRP2 PHYH MADCAM1 UBASH3B ENSA SAR1A DDR2 TOLLIP PCBD2 PRKAR1B TIPRL MAP4K5 GPX1 ITSN1 DARS2 ANXA7 STX8 VPS4A PIN4 WWP1 RRM1 THAP4 GALNT14 OGFR RRM2B RCSD1 PUS1 CA1 PEBP1 RGS10 LGALSL EGLN1 MOB1B FOXO1 FLI1 CTDSP1 CXorf38 PTGES2 ALDH5A1 G3BP2 ITGB1 TTL CHMP2A SHD PPIL1 HSPA12A NIT2 DUSP13A NADK GMPS MYOM2 COQ7 LMOD1 MDP1 POGLUT1 UBE2I DYTN BCAT2 VEGFD HJV GSR NUDT16L1 PGD RELL1 ATP5PF SCGB1D2 LANCL1 HYAL4 RAB8B TIA1 ZNF263 TPD52L2 SUMF2 FABP3 AHSA1 MYOC SH3BGRL3 PSIP1 NAA50 HADH SRPK1 AK2 SCN4B IGFBP1 CSRP3 EIF4B TMOD1 CXCL14 RORC COASY MBNL2 HNRNPDL MAFG MAP2K1 TSTD1 FLII CYLD DDAH1 DYNLRB1 S100A6 H1-2 CCT5 MB PSMB5 BIRC2 UNG GLRX DRG1 PSMB2 PUF60 CUTC DDI2 RELL2 KDSR ELMO2 USP15 PLA2G2A RELT DNM2 YWHAG RBM39 UBXN4 HOMER1 RDX PPID PSMA7 SOD2 MRPL14 CAB39 STX7 DNASE1L2 JPH1 TBCE DDX19A CLSTN3 GRB2 TTPAL CTSF SNAP29 SNTA1 GMPR2 MYBPC1 SKIL CAMK2B PRKCB BACC1 VTA1 FGF1 CPTP ANP32A SDF2L1 PDAP1 TARS1 SMAD2 CLIC4 BST2 TIRAP LRRFIP2 RWDD4 RCAN1 MYCBP RHOT1 KPNA6 YBX2 USO1 STUB1 DYNLL2 UFD1 HNRNPA1 PMF1 YBX1 COLEC12 S100A16 AIP TPST1 FBLIM1 MAPK8 IGBP1 RCAN2 ESS2 TRUB1 FAM3A CASP3 TNFRSF21 NUB1 NGRN ADGRE2 AP1G2 PID1 RECQL MPI RRAD SYF2 TRIO CAT UGP2 VASN VCP PACSIN3 SPAST CAPN3 DUSP3 PYGB MAP3K10 PRTFDC1 GIPC1 GRPEL1 HSPE1 NPLOC4 CRADD PGM1 CASQ1 S100A14 PTPN11 HSPA6 LRRC20 PPM1B OXSM PMM2 QSOX1 BZW2 NMRK2 PNPLA2 TPM1 YWHAB PENK ARL5B MAX USP25 CASP5 PSMD4 PCBD1 PTRHD1 COX19 ADAMTS4 RAD23A MYBPC2 PPP1R10 IL15 MYOM3 HMGCS1 WNK1 SUGT1 ACTN2 TKT LEP FGR MAPK1 PREP CHMP2B CHP1 TCAP NCKIPSD NAPA ANKRD2 MAPKAPK3 GCLM CAMK2D C11orf68 NT5M STAT1 PRDX1 SPHK1 ABI3 PARK7 TIMELESS CLIC2 PIH1D1 MLYCD SMNDC1 CREB3L2 QDPR MAP2K5 DTYMK TIMM10B CAMK2A BAG3 PIN1 YWHAZ SCT HSP90AB1 EIF4G2 GRB10 LGALS1 MAPK3 GOT2 KCNE5 NUDC KPNA1 PABPC4 EIF3J CACNB3 UPRT STAU1 TMEFF1 ATIC PSMA3 BOC TNNI3 ADSL DNAJB4 LIMK1 ENO3 GHR UBL5 HSPA8 MTPAP IDI2 EPB41L1 CNRIP1 SYTL4 NDUFV2 RHOD ARHGAP6 RMDN3 PSMD6 BPHL PDHX COA4 CCL15 PIP4K2B CAPN2 COMMD6 INPP5A TEAD4 SRA1 APRT DNAJB2 TIMM8A ARRB1 ANTXR2 MLIP PSMD11 PPP1R1A HMGCL CMC4 TATDN1 SNCG AGO2 MAP2K3 CDKN2C TNNI2 APTX LTB4R KCNF1 ACOT13 HSPA1L TPM3 RBFOX2 NOMO2 TRA2B HABP4 MAP1LC3B SEMA6C HSPB6 USP14 PDK2 GLRX2 ECHDC1 FBP2 AAMDC UBE2N TTC1 MEF2C PROM1 PGM5 CS MBNL1 RARRES2 CRIM1 CAPNS1 PDE5A TP53I3 CARHSP1 RAD23B PQBP1 AMPH DNAJB6 DUSP29 GABARAP COX7A1 ADAMTSL1 TRAPPC2 RAB4B PRDX6 ERBB4 MYL11 MDH2 COQ9 CHMP1B TRIAP1 CLIC5 KMT2C APPL1 VPS25 PDCD6IP DPCD PPIE ARRDC3 RETREG1 PPIC FUBP1 HK2 UBE2E3 YARS1 SIRT2 ST3GAL5 UBE3A CPT1B G0S2 MAP3K11 PTP4A2 CHRDL2 DENR RPIA TMEM52 AASDHPPT NDUFAF2 SMC3 METRNL STAT3 TPT1 SLC26A7 ASPA ADSS1 ACAT2 BPNT1 GET3 BMPR1A GABARAPL2 BIN1 KYNU PRKACA RAB31 GPD1 MUSTN1 NHLRC3 MUL1 PEAR1 CNTN4 MYL6B DHRS9 FAM50A PFDN5 TTC9 EPS15L1 MAP2K6 IDI1 SYAP1 NDUFA2 EIF4H CACYBP TIMM10 FH NSFL1C PDE9A UBE2E1 CD300LF PDE4A GDF10 ALDOA DCTPP1 NUDT2 PRDX3 PPP2R5A CFL2 ACYP2 ME2 RWDD1 NT5C MYBPH ASAH2 RFX5 NAA10 PHPT1 CRAT LZTFL1 KAT5 SMOC2 GPT PLCB1 TPI1 RAB7A PLXND1 POLR2M DLD MAPK9 SDCBP2 CALCOCO2 UBL7 RAB11B RAB11A PPA2 NUDT21 USP22 STARD10 PEX14 NEDD8 TXNL4B SGK1 AK1 AOC3 MAP4K1 HSPA2 IGFBP2 CSNK1G1 TOM1L2 NARF POLR2J SELENOW MSTN PFKM UBL4A FKBP3 IDH1 MYL3 TOR1AIP1 AIDA CKMT2 UBQLN4 EIF4A2 POFUT1 PEX5 NAA80 MRPL12 HDHD2 METAP2 SH3BP2 KLRF1 LGR5 MIEF1 PKLR HSPA1B PCBP1 NARS1 STX1A CACNB4 APOL2 HSF1 ATP5IF1 CDC42 IL12RB2 UBE2S SYNCRIP LDHA ABHD14A ECI1 PAFAH1B3 NDEL1 CNOT1 HSPA1A DNAJA4 PALMD SLC16A3 AGO3 PSPC1 ZFAND1 MYORG NNMT MDH1 RMDN1 GATM KIRREL3 EOLA1 TENM2 PIP4K2A TTN NRDC P4HA1 PIK3CG GPI ACADVL IL33R EIF4G1 NUBP2 RBM4 ZFAND5 PSMA2 SORCS2 SLC26A11 PA2G4 NEIL2 TNFSF15 CAMK2N2 DES SH3GLB2 ARG2 DHRS11 COPB2 KLHL41 NONO DCUN1D1 DUSP28 PPIF UBE2B CHMP3 DYRK1A TNNT3 HIPK3 SHARPIN

Column: 41598_2025_23758_MOESM1_ESM.xlsx-ECM-EntrezGeneSymbol; 41598_2025_23758_MOESM1_ESM.xlsx-ECM-Gene_Names_primary
Genes (126): SERPINB2 LRP1 CDH1 QSOX1 PRSS2 ANXA1 PLAT NOTCH2 CILP2 VTN COL6A3 CFI RS1 MMP9 ADAMTS6 APLN SMPD1 SFTPD MYOC ADAMTS3 PCDH17 PCDHB7 CTRB1 FGFBP1 HSPG2 CSF1 RPSA FAP PCDHGA2 COMP COL28A1 CDH17 DEFA5 GLDN PKD2 SPOCK3 SPARC THBS4 CERT1 PCDH8 SOST CPN1 ADAMTS4 LGALS1 CDH5 CDH3 WNT16 HAPLN4 CDH11 CCN2 ADAMTSL1 ACAN AMY2A PDCD6IP PROM1 COL9A3 BMP1 COL11A2 CILP BTD FREM1 PCDHB2 LAD1 LPL SMOC1 SFTPB PRSS8 IBSP CDH15 TFF3 MEPE SPON2 HDGF CDH6 CCDC80 FMOD HAPLN1 BTC CDHR3 CHAD COL1A1 RELN MMP3 PTPRJ CPZ SPOCK1 EGFLAM PMEL EMILIN3 LUM PCDHA7 THSD7A PRSS1 CDH23 PCDHGC5 CHL1 MFAP4 TGM2 WNT7A PCDH9 ANOS1 CD63 SDCBP PCDHGC3 MMRN2 GPC3 PCDHA4 PCDH1 WNT3A OMD CRTAC1 VCAN MFAP2 FBLN5 COL13A1 COL10A1 FBLN1 EYS TNXB ASAH2 HJV SMOC2 TNC GPC6 SOD3 TEK

Column: 41598_2025_23758_MOESM1_ESM.xlsx-Growth_factors-Target
Genes (34): IL18 ITGB1 THBS4 SRC IGF1 IGFBP4 PBRM1 MEF2C NEO1 CCN2 CXCL10 ADAM12 KAT5 EHD1 OGFR SRA1 BOC FGF16 IGFALS GRB10 FGF7 WNT3A EGFR FGF9 IGFBP3 FGF17 VEGFD HGF IGFBP6 IGFBP5 HDGF HGS IGFBP1 CD81

Column: 41598_2025_23758_MOESM1_ESM.xlsx-Growth_factors-EntrezGeneSymbol; 41598_2025_23758_MOESM1_ESM.xlsx-Growth_factors-Gene_Names_primary
Genes (58): IGFBP1 THBS4 CD81 IL18 GRB10 NEO1 VEGFD PBRM1 CXCL10 HGF IGFBP6 FGF8 MSTN IGFALS FGF16 IGFBP4 MEF2C HDGFL3 EPS8L2 IGFBP3 PDGFRL ITGB1 CCN2 HGS EPS15L1 SHH FGFR1 EGF IGFBP5 HDGF SRA1 IGFBP2 FGF9 FGFBP1 GRB2 CLEC11A NMRK2 ADAM12 IGF2 FGF17 IGF1 SRC HIF1AN INHBA LGALS1 JAG1 EHD1 FGF7 ANXA1 WNT3A LGALSL BOC DNER OGFR NTRK2 EGFR KAT5 NTRK3

Column: 41598_2025_23758_MOESM1_ESM.xlsx-pro-inflammatory_and_immun-Target
Genes (38): CD5L C9 C4A AIF1L CFHR1 C5 IL17C CD55 ILF3 IL7 IL31 CSF1 FCER2 VNN2 IL17F LST1 CXCL13 CD93 FGL1 MIF C3 CCL1 IL15 IL18 CXCL14 AIF1 AGER IL17B CXCL10 LAIR2 CXCL11 CCL15 CD47 IL36A ZC3H12A CRP IL6R CYTL1

Column: 41598_2025_23758_MOESM1_ESM.xlsx-pro-inflammatory_and_immun-EntrezGeneSymbol; 41598_2025_23758_MOESM1_ESM.xlsx-pro-inflammatory_and_immun-Gene_Names_primary
Genes (69): CD47 LAIR2 IL10RA CXCL11 CXCL10 IL36A CCL15 IL31 FCER2 C3 C1QTNF4 ILF3 CX3CL1 IL18 LST1 SAA1 IL1RN LTA4H CXCL14 C5 ZC3H12A CD5L CFI SERPINB1 C9 XRCC6 TIRAP IL17RB LILRB3 CFD AGER AIMP1 CCL22 CCL1 VNN2 IL12RB2 IL7 IL1B IL15 IL17C MSR1 CFHR1 C1QTNF1 CYTL1 IL2RG IL21 C1QTNF9 MIF AIF1 S100A8 IL18RAP CD14 AIF1L PLG CSF1 IL17B CXCL13 IL33R C1R CRP IL21R IL17F IL1R2 CD55 C1S LILRA1 CCL18 CD93 FGL1
